Gene lists read by software from the paper's tables and supplementary files (Rummagene). Names were converted to human gene symbols, whatever the organism studied; row order is not kept.

Genes (74): ADAMTSL1, AKAP11, ALDH8A1, ANKRD36C, AOC2, BPIFB6, CACNA1G, CALCOCO2, CD93, CENPP, CEP250, CLIP4, COL16A1, CRYBA1, CYFIP2, DCTN1, DENND2A, EFS, FAM13B, FAM221B, FPGT, FSD1L, GJA9, GPRIN2, GRIN3A, HAVCR1, HDAC2, HIVEP3, HOMEZ, IFT172, ITGA2B, ITGAD, ITIH2, JCAD, KDM4C, KIF18B, KIF4B, KRTAP4-5, KRTAP9-9, LRCH1, MANEA, MAP2K3, MAP3K6, MLLT3, MMP17, MOCS3, MUC4, MYLK2, NINL, NPIPB11, NUFIP2, NUP93, OPLAH, PCDHB16, PCDHGA8, PCDHGB6, PCSK9, PKD1L2, PLEKHH3, PRSS3, RAD23B, RAD51D, RIMS3, RPF1, SEC24A, SMG1, SPINK1, SRA1, SRCAP, SRFBP1, TAS2R41, TGFBR3, TP53INP2, ZNF133
Column: pgen.1004669.s004.xlsx-Sheet1-Unnamed_6
Caption: genomic intervals was performed separately for each hypothesis (whole-pedigree and reduced-pedigree) (Tables S1 and **S2**)  Summary of variants identified in the exome sequences of 1826 and 1841 that were located in the regions identified by non-parametric linkage in the sub-pedigree represented by the proband, proband's mother, and proband's maternal aunts. Variants were filtered as described in the Methods and select variants were sanger sequenced in other affected individuals within the sub-pedigree.(XLSX)  Click here for additional data file

Paper: PMC4207611
